Source: Rummagene, which extracts columns of genes from supplementary tables. Genes are given as human symbols even where the study used another organism, and not in the table's order.

Genes (1675): KCTD6 RPRD2 FBXW9 EGFL7 ENAH PALLD CDAN1 THRAP3 MLLT11 ENTPD8 SDC4 RBFOX2 NUCKS1 VRK2 ASPHD1 MANF SLCO3A1 EGR1 ARHGAP22 NEK10 RAB1B TARS2 RPL41 TMEM50A PIAS1 STRN4 MCOLN1 MMS19 CLSTN2 TMEM165 FRMD8 ERCC6 NTAN1 GOLGA8N NRBP1 KHDRBS1 HMCN1 CAST HES7 MKI67 P3H1 TK2 BDKRB2 H1-2 IER5L MAP2K3 ZFYVE16 PTGFR ATP1A1 TIMP3 RHOG XDH TGFB1I1 ADISSP IFI6 MFSD2A PLEKHJ1 DMAP1 IKBIP CHPF RNF7 HYAL2 STPG1 EID2B ZHX3 FBXO7 FOXRED1 HIP1R VPS13B SMC5 STRAP MGAT5B SYDE2 AGO1 SCUBE1 COL1A2 DPH1 SLC16A2 SRCAP LIN7C RASSF1 EMSY NPAS3 DNAJB4 POLR3D RUNX1 HMGA1 SLC39A14 DNAAF10 ZNF519 CASP8AP2 SEC11C EFNA3 ZKSCAN8 SHCBP1 TP53INP2 AASS MTBP TMEM37 ERMAP RBBP9 MRE11 RTN4RL2 SLK TNRC6B UNC13B EDIL3 PLOD1 PBX1 SERPINH1 SELENOF CBR1 TUBA3D ATM ARF4 ATAD3B SLC1A1 CAPN10 CREBBP PTK2B SESN2 ADAM22 TKFC SMC4 CHIC1 DPM1 SNAP47 ASPDH MMP14 OPA1 NPDC1 TNFRSF10B ATP6V1A THAP11 ADCY6 DENND5B WDR45B NNT CNOT1 COMMD2 RNF141 MOAP1 DPCD SDF2L1 PAFAH1B3 TBC1D31 LMAN2 UGCG GPALPP1 TAF7 RHBDF2 MEIS3 GPATCH8 PCSK7 CUL4A DGKZ ALG10 ZNF155 HSF1 YIF1B RHOC HACL1 MRPL23 C11orf24 TAGLN2 PALM3 PTGER2 ALDH3B1 DNASE2 C16orf54 E4F1 HOMER3 ZNF827 PI4K2A RPGRIP1L IMPDH2 TNFSF14 NR1H3 TSPYL4 ARPC2 SHLD2 EID1 MBTPS1 OPLAH MIS18BP1 KDSR UFM1 MRPL48 ECE1 MPHOSPH9 CFAP410 NR2F1 GBA1 SH2D5 TSPAN17 SYNE2 NDFIP2 ERCC5 TNRC6A AKAP1 IGSF9B RUBCN ARL6 ANKRD54 MAN2B2 KCTD15 UAP1 DDX17 SSBP3 P3H3 CCNT2 NRN1 MXRA8 PIGO GAPDH HSPA12A ADAMTS3 KANK1 GPT2 PPM1J KIN H1-10 ITGA3 CD151 PPM1K KLHL20 CROT FGD6 FGF17 SPRY4 RPL30 FIRRM WDR44 DHFR2 TNIP1 UBXN4 CFDP1 PER2 ISOC2 CNPY3 ARL6IP1 TPT1 ERLIN2 LONRF1 FYCO1 STK24 SGK3 DIO2 CTSK NFIC SOX11 ZFPM2 ESPL1 RAB35 TOP2A ITGAX ODC1 MASP1 SLC11A2 TRIM11 ATF7IP ANKRD10 RPS29 PPP1R15A FYN EYA1 RGS3 FAT4 TSPO ZNF121 XPO4 COL8A1 ALDH5A1 HPS3 ARSD PIGQ GFPT2 CD58 FAM219A CACNG4 BTD PGM5 WDR45 PLS3 ELL2 MCRIP1 GLI2 C21orf58 RPN2 SGK1 MED1 MCM8 PTPN9 REST RAC1 SLC9A9 GAA ANKRD17 SMC2 ZSCAN23 TATDN2 PEAK1 CREB3L2 LIMK1 PTMS PRR16 RAB11B ZNF300 BCAP31 NUBP1 RRBP1 AFMID FAM167A NRDE2 CIT RELA ZMPSTE24 ZNF697 SHTN1 REV3L MPLKIP RAB31 UBE2B VDAC1 PIGZ TMEM63B IL4R NRBF2 RASSF8 PBLD PI15 ZNF175 TALDO1 PPL FBXO30 RCN3 SOD1 TIPARP FCGRT SLC36A1 CBS IGSF8 IZUMO1 PTPN1 ZNF507 DSE FBXO32 TFB1M TMEM120B PEX1 SLC31A1 BRI3 TIMM10B RARB EDC4 OTUD5 MAP3K10 IFT122 CDCA2 ZNF780B GRINA HSD11B1L USP13 TRIM16 MAST2 C5 RACGAP1 COL6A1 HUWE1 SRP72 FRMD6 CEP95 RELB UBE2Q2 MT1X S100A6 DDX5 COL5A2 CRTC2 DUSP28 YARS1 INPP5F ZNF85 NQO1 SLC25A29 TSEN34 MARCKS TLCD1 SPATA2L CKAP2 MTCH1 PHC3 E2F2 SPARC PLXNA2 IRS2 RHOBTB3 FBXW5 MT1E VCAN RAB20 PANK1 BPTF BICD1 SH3YL1 C12orf60 TTPAL RIPK4 NUDT8 DLG2 ZNF598 PARP11 CD7 ABHD2 PHIP DNAJB6 CHERP NBEAL1 TPBG ZDHHC5 CIART TAPBP AEBP2 PHETA1 STAG2 ARHGAP1 HLA-DMB SEC13 CHD3 WDR54 KLHL21 KCNB1 SPATA9 RNF126 ADGRA2 FKBP4 NRM OTUD7B ACTG2 STEAP3 ALKBH5 PLPP1 FBXL12 TRIM66 ANKRD9 NMNAT2 S100A10 NOXA1 CDV3 DIDO1 ITGA2 ZNF608 PTPRU ITGB8 SPATA31H1 ACSL1 AMMECR1 ASH1L GTPBP6 IL4I1 OTUB1 GLO1 PPP1R16A FAXDC2 FAM3A TRMT1L SSH2 MID2 MAP3K5 CDC42SE1 RBPMS SLC19A2 DYNLT3 TNFAIP8 CSRP1 NFAT5 SDC2 RNF150 IARS1 B3GALNT2 NFKBIB RHBDD2 TMT1B AP3S1 BDKRB1 AK3 SLC39A8 PTPRE MIMS1 TLN2 TXNDC11 RP9 DDX39A PABPC1L METTL27 GALNTL6 PCBP4 ARHGAP17 SLF2 ZNHIT1 SSR2 SIX2 MYH10 TCF4 HSBP1L1 CXCR6 ATP13A2 COL6A2 PRKDC CRHBP PPP1R7 PIGM RNF181 ZNF154 BRMS1 PARN LRATD2 CLDND1 ITGB5 ATF5 TRAM2 SPC24 HERC1 SARAF AP1G2 XBP1 MARCKSL1 TPM3 PRKAA1 TBC1D10A CS AJUBA NANS LOC122455342 SCAMP2 CTU1 KNTC1 KRT15 PGAP6 PPTC7 CHN1 RNF215 TMSB10 KYNU TCAF2 ACACA YJU2 KRT80 AGTRAP PAPPA CXCR4 NAT9 MBNL2 FGF1 CSF1 CEP78 NOL7 ABCB1 COMMD7 NALCN PPIB MYLK PFKL KLC2 SF3B5 RPL18 GDI2 CSNK1E SLC37A3 ABI3BP UBE2O SUCLG2 CSDE1 MPZL1 C19orf12 ZC3HAV1 TTN UPF3A DEPDC1B LPAR5 SLC27A4 ZBTB7A EGR3 PPM1L TMEM43 NIBAN2 CCNYL1 KXD1 C1QTNF2 RIPOR1 TBC1D10B SELENOP CMTM8 NFATC4 DLG1 FSCN1 STIL PSMA7 ATP6V0D1 TST POLR2A ROBO1 CKAP4 RPL37A CTNND1 CEP68 C2CD5 ATRX B3GALT6 CAVIN3 HK1 CIRBP PPIF NFE2L1 ANXA9 CAMK1D ITGA8 NAGK GPC1 NF1 SYNDIG1 CDK7 ARHGAP15 TMEM191C TMEM219 SRGN ZNF22 MESD TFRC ZFHX4 PHF19 ARL4A GOLPH3 MYH9 MYL12A STIP1 BBX ATP1B3 VPS37B BAX COPG2 TXN BMERB1 UACA SCRN1 DCUN1D5 HSPG2 MOV10L1 C1orf159 NDUFS3 EGF ACKR3 GLT8D2 UBAP2 RNF31 JAGN1 PCIF1 MST1 FSTL4 SLC36A4 ANP32E NDUFA2 KCTD12 SPSB2 GIT1 SETD6 PITX1 CEBPG AKAP11 SLC35G1 UQCRQ NAP1L2 AKAP9 RPS21 PPP2CB SLC39A6 RRP36 CNNM4 KIFC3 STK25 ATP6V0A1 BLVRA LONP1 EFCAB6 PPP2R2B MAP1LC3A ALG10B CDH16 CAPNS1 ATP6V1E1 STK32C PXDN MAN2C1 LRRC43 ARHGEF12 STK40 LOXL2 DBP EVI2B KIF15 ABHD6 PLA2G4A C1RL SPRYD3 HS6ST1 RPS19BP1 SPTLC3 FOXN3 FAM50A MMP12 SACK1F SIAE AHCTF1 BTBD6 MTURN CUEDC1 SOAT1 PPP1R13L GPAT4 PRPSAP1 SLC25A51 ALDOA TMEM158 TPRA1 OAZ1 TPI1 TNF PEPD SCAF11 AFAP1 SIGMAR1 SETBP1 IRX2 SLC7A1 ARID3B GNA12 NFE2L2 RNF169 USP36 PRR14 EPS15 STEAP2 TNK2 STYXL1 ANKRD26 EVA1C TRIM8 GEN1 FNDC11 MPP3 GYS1 ATXN7L3 H2AZ2 IGFBP6 FBLN2 MAFF NBPF26 ZNF532 TIMM17A B4GALNT4 SLC6A9 EMC8 TCF12 ATP6V1G3 CPLANE2 WDR7 KIF20B CMPK1 ZNF594 MTHFD2 SLC4A4 CPTP CAPZA2 PTAR1 JUN GOLGA8A NT5C2 SHB MRPL55 CBX5 WIPF1 ZFYVE28 PDXK EXOC7 CSTPP1 PDE5A ASAH1 RAB10 SPOCK1 ADORA2B PPME1 TLNRD1 PICALM TMOD3 SAMD1 TJP2 SINHCAF TECR SAP30 DERL1 CENPF GUCY1A1 PHLDA2 ITPRIP TBL2 SAV1 HSPH1 ABCC6 PTOV1 PLSCR4 CCDC18 ZSCAN30 LHX8 CCN4 XKRX PPWD1 SRI NFKBIZ LTAP1 MEIS1 CYP20A1 HJURP BTN2A2 LAMA5 TPX2 SKI DNMBP SLC25A30 CSK TBC1D3K NSD2 EPOP NT5C JPT2 IER3 UCKL1 USP34 MYC FBF1 COQ6 IL1R1 SERPINB8 P2RY8 C2CD3 RBM26 SPAG5 DCAF8 SERPINB6 YJU2B MYL5 FAM234A CD276 PDE4DIP RHNO1 SNAPC2 DYNC1LI2 KCNN4 HSPA5 FZD1 NAT14 CEP295 SH3GL1 CARS1 NHERF2 MMP15 FLNC PHF6 LDB1 CHST3 BID ERMP1 ZNF524 AUP1 IRF7 DDX41 ARSL NUSAP1 SENP8 PSEN2 TSSK4 DYNC2H1 ZNF473 CCHCR1 MPI RNF13 IFNGR2 GNB1L AGFG1 TMEM135 ESRRA BRCA2 TBC1D22A ABHD14B CASKIN2 QPCT VDAC2 CSPG4 MAP2K1 LSM3 MYO1E ALDH1B1 MICB COQ10B OSMR GLI1 PRR19 PDCD5 ACTR1A ENO1 ZNF845 PSAT1 HPGD MILR1 GIPC1 MVP ERGIC1 SLC3A2 EIF4EBP1 PPP4R3B AMPD2 DOP1A CARF CADM1 PLD1 DZIP3 EPHA4 DEXI VIRMA SMC1A WNT6 FMO4 SELENOI DST CMIP CFLAR ANKRD37 WAPL SLC25A22 RASSF3 ANKRD40 PCMTD2 MICAL2 ISY1 GLRB EMP3 KAT6A ATF3 USP9Y TSTD2 RSL24D1 TBC1D2B KCNC4 TRIOBP NIFK GGPS1 TMEM143 DNM2 DOHH ZNF528 RAC3 GLUD1 ZNF655 SNRNP200 FZD8 TTC9C ARFRP1 USP43 MED23 GFOD1 DNAJB11 PDS5B AKAP6 TTC17 ANLN DGAT2 TMEM248 RNASEL HM13 TMEM102 RAB29 SNRPG CXCL8 PDCD10 PSMC4 PPP2R2C UCHL1 ROPN1L COA8 NRGN CMTM3 ARHGAP11A MGST1 YLPM1 NADK ZNF358 TMEM121 H1-0 VIM ANKRD28 CTXN1 COQ7 RTTN INCENP PWP1 RBM5 CXCL12 TFAP2C DRAM1 C4A PNISR ADAM17 GYPC MICA RAB3IL1 OGFOD1 DAP TMEM87A TEAD1 CPEB2 SELENOM SPON2 SON UNC119B HSPA1B MYO1C SIRT7 PPIP5K2 CAMK2N1 ZDHHC16 TMED3 SCAMP3 SBDS NKX2-3 POLR3H YIPF3 DEDD2 LIMD2 NCAPG ASB9 SLC43A1 CCDC85C NICOL1 FANCD2 SEMA4C UBE2S BSG TREM1 WNT5A TBC1D25 VDR ETV5 DHRS11 RAB39B TLR4 NDC80 MAPKAPK2 HTR7 ERV3-1 INF2 NECAP2 RBM28 LRRC17 CEBPD OLFML2B FBRSL1 SLC67A1 RASSF5 LRRC51 SDC3 ATG2A SSBP2 POU2F1 SPRED2 ACAD10 CD70 SRBD1 CRISPLD1 SEMA6A MAP3K11 ETS1 RPL10 PRKCD ACADSB MYSM1 LMNA CLPTM1 ABCC1 CD59 SYTL2 ATF4 CSTF2 QPCTL PELI2 FBXL15 INPP4A FAM161A PTPRJ MTHFD1L JADE1 CWF19L2 UNC5B NFKBIA CHML BCAR3 HK2 RFC1 COMT RNFT2 MBLAC1 ZBED3 TP53I13 UBR3 RRP12 SMIM29 NCAPD2 PLCB3 DBI TUBB4B GDI1 SYNE1 OAF ZFHX3 LMF2 ZNF322 SLC52A2 RMDN1 MED27 NBR1 PMP22 SLC66A1 SP3 SSH1 PPT2 C8orf58 ACMSD ALKBH3 FANCG CPS1 MOB2 SAP30BP ALPK3 SCAF8 PFN2 IQGAP2 SEC11A BRCA1 SFT2D2 PEDS1 C1orf198 GRPEL1 BET1L MED12 IFT80 PTPN12 G6PD IWS1 RNH1 NEIL2 KLRC4 SERPINE1 JRK TUBA8 FAM107B ZNF384 TOR1B OXA1L TPRN SSBP4 SARS1 VPS11 ARPC3 GDAP1 ANXA4 RCN1 ZNF138 SHMT2 MAN1A2 ENSA PHKA2 ADARB1 EFNB1 REXO5 MBTD1 SPTLC2 PHF13 NOL3 PHC1 SLCO4A1 PGP PLEKHA3 RNF130 MMGT1 RBM6 ZNF580 NRBP2 ZPLD1 DHTKD1 UGP2 HIPK3 COLEC12 KLHL22 ADGRE5 CNOT6L PLEKHG2 ELF2 SLC2A1 NAIP SDF2 DOK1 TNKS TNFAIP3 PHF3 CUTA CYFIP2 ATP5IF1 CDCA8 ARRDC2 CHAC1 XKR8 STXBP4 IL13RA1 DIPK2A PPA1 ANGPTL2 MARS1 C1GALT1 ATPAF1 GLIS3 CEP152 TACC1 LGALS1 NR1H2 SEMA5A RNF152 DENND4A CBLN2 MATN2 CARD19 SAP30L KIF11 RAB7B BUB1B ARID1A INPP5D SRSF6 SLC30A7 CAMK2D CTCF TLE5 FOXK2 SIAH2 MIER3 CTSL STX5 TRAF2 BAG3 AFF3 ARHGAP19 CCN3 KANSL1 PKM C9orf152 TCAF1 TEX52 SEC61G AGPAT2 RPTOR FILIP1L NEK9 ETHE1 SPINDOC FAN1 SELENOS IMMP1L MSRB3 AP1M1 LDLRAP1 RLF LDLRAD4 NKIRAS1 AMH SENP1 CPA1 S100A16 S100A11 DLGAP5 PLD3 H6PD RAB5IF CCP110 SAMTOR NR2C2 SLC26A6 EPB41L4B CNTRL KIF4A TTC21B TMEM150A ZDHHC8 MEX3D NUP133 PTCH1 RASSF4 SEM1 NIPBL MUL1 WTAP SREK1 HSD11B1 NUPR1 ARLN CTTN HILPDA BRD8 HOMER2 WIPI2 WASHC2A ARF6 HSD17B12 COMMD5 KCTD13 TMEM179 RRP1 PRELID2 ATOH8 ZDHHC18 ATG16L1 IFT20 POSTN SKA2 EVC SPIN1 CALCOCO2 MRPL49 PKN1 GDF15 ITGA5 G0S2 MICALL1 SESTD1 SERF2 EN2 MICALL2 UBR5 ZNF217 KIAA2013 CES1 EBF1 PTRH2 RPL13 RAB34 DUSP6 MSX2 TWIST2 RNF122 KDM5D JAK1 S1PR5 ARID5A NUP160 MARCHF6 ZNF775 NUCB1 LAMA4 SLC24A1 H3C6 LYPD6B CDCA3 PLCB4 HMG20A PHTF2 MAP7D1 VPS28 RABAC1 LAMTOR5 POLR1B IFNGR1 PCOLCE PTP4A2 CERKL SLCO2B1 CHD6 ZNF664 JCAD ELMOD2 KAT8 RPL37 UBE2D1 ZNF445 CSRNP2 PRELID3A ARL4C LRFN4 BBC3 PHTF1 KHSRP MORF4L2 TMUB1 CENPC AMOTL1 ZNF304 TIGD2 ARF1 KLF16 TADA3 NTN3 RNASEH2B PHLDA1 RILP ARGLU1 DIPK1A CFAP57 SYNGR2 NEIL3 SRF WNK1 DAXX MAFK GPRASP1 RALB PIK3CD KIF24 MED13 TMEM200C ABRACL PGGHG KITLG TBC1D8 ZBTB11 UBE2E1 CTSH SLC7A5 RBMX PFKP GARIN2 COLGALT2 ZNF284 AHDC1 NELFB APELA MLF2 ZRANB2 PACRGL IFI27 CAPN2 RAP1GDS1 TBX2 HABP4 C12orf75 LTN1 GSTP1 MAGT1 SLC16A3 CCDC88A HMOX2 KIF2C EGR2 AP3B2 SLPI INTS13 ATP6AP1 TCF3 CHPF2 CDR2 SLC43A3 RAC2 TUG1 LIPA TTLL3 NUDT7 NCLN TRMU KIF22 TMEM214 DUSP5 KRT10 FKBP2 BCKDHB ITGBL1 HMGN4 TRIB3 VHL TMEM231 SEC24C DPP9 PRDX4 SMC3 MIEN1 KDM4C HMG20B PIM1 PPP1R14B ITGB3 IGFBP3 TMEM100 MCCC1 YWHAG HES1 THEM6 ACOT9 XYLB SLC25A37 PLEKHG5 PUM3 TSPAN19 CST3 PRXL2B NSD3 DTX2 LRRC59 MARK4 CD81 AIDA IMP3 LURAP1L FAM89A CCDC34 STMN3 ALDH3A1 CTSS SRRM2 SH3KBP1 NOSIP GUK1 FOXF2 TRIB2 SLC30A4 APEX2 ST3GAL4 CAPRIN1 COQ8B CRLS1 NEXN KIF20A PAXBP1 PSIP1 AP1S1 HACD3 SLC10A3 GRK2 CZIB HADHA PHLDB2 LTBP3 SPTSSA POLD2 BRWD3 PIP4P2 SLC1A5 EID3 NCK2 HNRNPL NUS1 TTYH3 NDUFS2 PTDSS2 SLC12A2 TXNRD1 RUSC1 PPIG PEX2 TARS1 FURIN RPS27 EEF1AKMT3 SH3GLB1 EPAS1 LUZP1 CLHC1 STK17A GPT LSR CPLANE1 GPRASP2 SH3GLB2 TANK SELENOT NUMA1 SEPTIN3 GMPPA CCDC71L KIT TCTN1 UBQLN4 ZFX MRPL18 GNB2 LTBR SRXN1 AQR A2M GPRC5B CHST2 PECAM1 CTTNBP2 UBB MRPL41 TRIM36 PNKD DNAJC22 LRP4 SIK3 EIF4A2 SHISA5 ARPC4 MGME1 SZT2 SP4 RAI14 DEGS1 ELAC2 HSF2BP SPANXD MAN2B1 RASD2 UBE4A DYNLL2 ZIC2 FKBP1A EVA1B RBM12B ARHGAP28 STX1A PGK1 ATP6V0B WARS1 PITPNA SMO LRP10 B4GALT2 FAM76A ZBTB34 HAP1 ASMTL RBM8A TOM1 H2AC6 AR PAFAH1B2 GNAS GABRA3 PITX2 ICAM5 NR1D2 KAT7 CTNNA1 ID1 SLC29A4 TMEM115 ARHGDIA ARHGEF2 TMEM132A LOC728743 GPR37 MAF1 CDK5RAP3 NLRX1 CDK2AP1 GUF1 ZNF629 MORN1 DYNLRB1 TMBIM6 HEXIM1 LZTR1 C1orf122 DLGAP4 RASSF7 FZD2 ILDR2 FRRS1 TRADD ATOSA HGSNAT MYDGF
Column: ADVS-9-2104640-s002.xlsx-SIM_-_Nurr1-Nurr1_modulation_mediates_neuroprotective_effects_of_statins
Caption: Supplemental Gene list 5  Click here for additional data file

Genes (1682): NFAT5 TBC1D3K SH2D5 FKBP4 SLK GMPPA RPS21 DDX41 ATP5IF1 DHTKD1 NFATC4 C9orf152 FAM3A B3GALNT2 SLC52A2 ADAMTS3 ARL4C GPRASP1 LYPD6B DUSP5 VDAC1 BRMS1 SHISA5 MARCKS CBLN2 PANK1 CARF TAGLN2 ZNF138 PLEKHA3 PBLD SSH1 NUCKS1 ARHGAP15 IFI6 SIX2 IL1R1 PWP1 IFI27 RRP1 MRPL18 GNB1L INCENP PTMS GUF1 DLGAP4 PTPN1 NBEAL1 BDKRB1 MAP1LC3A MICB IQGAP2 CES1 NMNAT2 POLR2A AP1M1 CKAP2 ARPC3 NUMA1 LZTR1 CD81 CEBPG FGF17 KXD1 MAP2K1 PPP2CB P3H1 TLNRD1 PPM1L AGO1 CNPY3 DHFR2 NPEPL1 MMP14 DDX17 PRKAA1 PIM1 GLT8D2 GBA1 RAB10 FOXN3 NAP1L2 NEK10 PTPRJ LURAP1L TCTN1 RAB20 YIF1B PDXK MBTPS1 OAF MYL5 EPS15 ATP1B3 MMP12 RIPOR1 DGKZ ARHGEF2 KLHL22 SLC39A14 PSIP1 ETV5 TRIB3 SPATA9 NPAS3 TMEM219 TMEM37 MICA AMH WNT6 UBB CTNND1 DNAJB11 SLC3A2 SLC4A4 ADGRA2 RUBCN SFT2D2 TBC1D10A KIFC3 RAB11B PHIP CCN4 STK32C PRKCD SLC19A2 FBXO30 ERCC6 PPM1K CAST MOB2 RP9 PPP1R13L ARL6IP1 RAC1 PLEKHG2 DAP PHF3 PFN2 YIPF3 CPTP NR1D2 CDK2AP1 TOR1B AGPAT2 FZD1 TST PPIP5K2 AGTRAP PRELID2 OXA1L CHIC1 DPM1 RGS3 C2CD5 TBL2 GLIS3 RALB COL5A2 ARLN C5 PCMTD2 HLA-DMB MED27 HM13 SENP1 LMF2 AEBP2 MT1X BID ZNF580 DERL1 TP53I13 RFC1 TNFRSF10B TRAF2 PLD1 RAB31 HSD11B1L TRIOBP GABRA3 WNT5A MRE11 NELFB WDR45 ZNF284 MAST2 YWHAG ZSCAN23 PITPNA SRF MAPKAPK2 FYCO1 PIP4P2 CDV3 CTSL TTN POLD2 MYO18A MANF YJU2 C1RL PSAT1 NUDT7 RBM6 ADORA2B USP9Y ANXA4 S100A10 SLC1A1 TBC1D8 MIER3 ZNF780B KHDRBS1 DRAM1 REST SPARC PHC1 BSG PRELID3A SELENOT SSH2 FOXK2 KDM5D XPO4 TTC17 S100A11 GPALPP1 TMEM100 PTK2B ARSL STPG1 EMC8 ANKRD26 PPP4R3B SRGN SOX11 CADM1 LRTOMT CMIP MAFK RASD2 IER3 UBE2O EBF1 PRR14 GLI2 PLS3 TMED3 NPIPB3 DIO2 RBM5 LTBP3 TPRN ARID1A NDFIP2 BUB1B B4GALNT4 MAP3K5 ZDHHC5 PDE5A CMPK1 MESD PLXNA2 RTTN UBE2B EEF1AKMT3 ITGA3 UFM1 LIMD2 ARFRP1 RBBP9 RAB35 JAK1 TPBG PHKA2 SSBP2 RABAC1 MEIS1 KAT8 CLSTN2 FRMD6 ASAH1 SLC10A3 NIBAN2 ATOH8 GRINA ZNF175 ACKR3 CUEDC1 SMO NOL7 MVP ANP32E TNRC6B MT1E IFT80 TBC1D10B TEAD1 KRT80 NEXN CAMK2N1 TCF4 PPM1J PIGZ HNRNPL IL4R C21orf58 PTP4A2 PPL PECAM1 C12orf60 CSRNP2 TUBA8 EGR3 JAGN1 PIK3CD ODC1 PKN1 QPCTL SAMTOR CCNYL1 RBMX ARHGAP22 MYC CSF1 PAFAH1B2 NUCB1 NSD2 MYSM1 TUBA3D PRKDC RNF150 ATP6V1A FAM234A ALDOA TMEM50A TTC21B SCO2 NUPR1 ANLN NCK2 ASPDH ZFHX3 FYN FZD2 TMEM120B CDK5RAP3 AK3 HK2 IGSF8 PAPPA MYH10 DYNLT3 NUDT8 CACNG4 DIPK2A ENO1 RBM12B GIT1 NR1H2 DYNC2H1 SPTLC3 PI15 TARS2 ETS1 SMC1A NEIL3 EXOC7 KIT SRRM2 CDCA3 AKAP1 RASSF8 BLVRA ASB9 COQ10B PGAP6 CHD6 ZKSCAN8 RPL41 TOP2A ATOSA PAXBP1 SPRY4 RBM28 ZPLD1 CTNNA1 CCP110 ZNF655 PGK1 CHD3 PPIG WIPI2 CCDC18 MAP3K11 LRFN4 DENND4A FRMD8 NOL3 ESRRA ATXN7L3 IL13RA1 TMEM248 ZNF300 TOM1 COQ8B BCAR3 SOAT1 ATP6V1G3 ENSA ASPHD1 RNF141 ARHGAP28 CENPC H3C6 COMMD2 CEP78 AGFG1 XKR8 ALPK3 CHST3 TMEM102 MED23 CTSK PRPSAP1 HACL1 JADE1 FBXO32 ACTG2 NUP133 HPGD RAB34 C1orf198 DEDD2 COMMD7 CXCL12 GALNTL6 MT-ATP6 DLG1 ARHGEF12 ANKRD28 C8orf58 IMMP1L CUTA SEC11A KCNC4 AFAP1 GEN1 TTC9C TFAP2C MSX2 TADA3 HSPA1B SZT2 SYDE2 CTSS YARS1 ICAM5 MAN2C1 UBE2S CAPNS1 EID3 RNF152 ZNF22 RNF7 RIPK4 SPRED2 TPI1 MAP3K10 TXNRD1 ZBTB34 HES1 TREM1 HSPA5 C11orf24 ZDHHC8 COMMD5 DMAP1 REV3L TMEM132A MORN1 CSTPP1 OTUD5 RPS19BP1 NRN1 TCF12 SERPINH1 MYLK LDB1 TNFSF14 HSBP1L1 HOMER3 SLCO2B1 FAM76A PACRGL RELA LRRC17 C19orf12 POSTN SLC16A2 MAN1A2 HAP1 MED12 TK2 TBC1D31 RAC3 TRAM2 RARB HEXIM1 SLC43A3 RACGAP1 CHML TNFAIP3 ZFYVE28 EGR2 YLPM1 EIF4A2 CROT ARF1 GOLGA8N THEM6 ZRANB2 WTAP RAB5IF TARS1 ALG10 HSD11B1 RLF TPT1 SAMD1 JCAD AMPD2 MAGT1 SESN2 BMERB1 KIF4A NIPBL APELA ZNF594 WDR44 CMTM8 PTDSS2 CD70 SELENOI HIP1R PDE4DIP CTTN ANKRD37 ERCC5 PDS5B MOV10L1 UBE2Q2 RNF181 SP4 PLD3 SUCLG2 PHC3 TXN CIART UBE2D1 SLF2 SPC24 NR2F1 LIMK1 GFPT2 KIN CSDE1 TNKS PAFAH1B3 ID1 HSD17B12 ATRX TIMM17A MAN2B2 TMC6 NTAN1 SIRT7 OGFOD1 FBRSL1 SIK3 RILP STIL CTCF THRAP3 TIMM10B ZFPM2 ABRACL CCDC34 LRP10 RBFOX2 RAP1GDS1 MUL1 NANS RNF13 GOLPH3 COPG2 SYNGR2 TCF3 GRK2 SEC13 WNK1 PTPN9 LOXL2 TSTD2 KLRC4 UGCG RPS27 ELF2 MLLT11 TNK2 GPT2 GFOD1 SSBP4 EVA1B UAP1 KDM4C NFKBIB CXCR6 ANKRD17 BRI3 ANGPTL2 CNOT6L PPWD1 TMEM158 TRIM66 VIM ALDH1B1 ARID3B AJUBA PHETA1 C1orf159 ACACA PRR16 CEP95 CPEB2 INTS13 DDX39A JPT2 FBXW5 TMEM200C ZFYVE16 C2CD3 ISOC2 SLC30A4 INPP4A MAN2B1 PGM5 H2AC6 SH3GL1 USP13 GGPS1 TNF KCNB1 CD7 GLRB HK1 KLRC4-KLRK1 TAPBP SCAMP2 RELB ARHGAP17 TSEN34 CKAP4 BRCA1 SELENOF SDC3 FBXW9 SYNDIG1 MSRB3 ATF4 MASP1 ATF7IP CASKIN2 RRP36 SH3KBP1 SLC25A30 NFE2L1 NFIC PMP22 NICOL1 TECR INF2 NAGK IMP3 TLR4 MPHOSPH9 SREK1 MCOLN1 DENND5B SMC5 CREB3L2 ACMSD TCAF1 ILDR2 OPLAH CD276 MRPL55 SLC6A9 SCRN1 XYLB CREBBP LSR SLC36A1 DNASE2 RBM26 TRIB2 CCHCR1 GPATCH8 KAT7 ITGB8 KIF15 PIGQ THAP11 TMOD3 BPTF BET1L FGD6 RPL10 ZNF473 LAMTOR5 EIF4EBP1 DPP9 CASP8AP2 NHERF2 G0S2 AP3S1 CMTM3 SEC11C DOHH CS CUL4A ADARB1 TMEM135 CBX5 CRHBP S100A16 PABPC1L CTXN1 PCIF1 PLCB3 ARHGAP1 STEAP3 ZNF845 CARD19 MRPL41 EGF VDR MAFF SH3YL1 MPP3 DBP HSPA12A FSTL4 RTN4RL2 ARL4A SPANXD PHLDA1 DEPDC1B SPON2 SON DOK1 SMC2 TRIM36 SLC27A4 NFKBIZ MYO1C CEP68 PPIB PBX1 NLRX1 TLCD1 ZNF155 CZIB KLF16 RUSC1 AFF3 ITGB3 NKIRAS1 ATP6V1E1 QPCT PKM HOMER2 PHF6 RBM8A STAG2 H1-10 PEX2 HSF1 ZMPSTE24 PPP1R7 APEX2 DLGAP5 DBI OTUD7B LTBR NRBP1 SLC29A4 PNISR C1GALT1 DYNLL2 SYNE2 MPI DSE CYP20A1 KAT6A ARF4 ZNF117 AKAP6 WASHC2A PCSK7 SRSF6 PXDN ALDH3B1 CCDC71L RRP12 KIF20A ABHD14B PTGER2 GDI1 ENTPD8 IGSF9B CEBPD TMEM191C ELMOD2 BAG3 MXRA8 MAP2K3 PDCD10 ETHE1 SRCAP TRMT1L ATAD3B CSNK1E MARCKSL1 MIS18BP1 SAP30BP ARF6 AQR MT-ND4 E4F1 SCUBE1 S100A6 AP1G2 C16orf54 ITGA2 XBP1 RBPMS PCOLCE VIRMA UBE2E1 RHBDF2 CPA1 POLR3D EID2B SLC25A51 MTURN MBTD1 ZSCAN30 RAB29 TBC1D2B EVC PTOV1 PUM3 NKX2-3 ZNF827 KIAA2013 CXCR4 VPS13B TLN2 ALKBH5 LAMA4 BBX ZNF664 MCRIP1 OTUB1 XDH CAPRIN1 DIPK1A LRRC59 FSCN1 ZC3HAV1 ZNF519 COL6A2 CIT PLEKHJ1 RPGRIP1L USP34 IGFBP6 ZIC2 PALM3 PFKL ATG2A LSM3 CAPN2 SKI NT5C SLC37A3 SLC1A5 UPF3A EFCAB6 STMN3 SPTSSA ELL2 XKRX AR NOSIP ITGA5 NCAPG HMGA1 SP3 DST IARS1 POLR3H TIGD2 RNF31 HPS3 NUBP1 SH3GLB1 SYNE1 ARL6 SLC25A37 IRX2 FAM161A UNC5B ANXA9 FAXDC2 FCGRT NIFK DUSP28 UNC13B DOP1A TANK CCDC85C STXBP4 KCTD12 ARGLU1 KCNN4 CAMK1D MARCHF6 FBLN2 C12orf75 PFKP NDC80 GYPC WAPL CBS PARP11 ZFHX4 DNAJC22 SLC25A22 FBXO7 PDCD5 LDLRAP1 INPP5D AIDA FZD8 SPTLC2 CDCA8 SLC67A1 SNAP47 STK24 A2M SLC7A5 CEP152 ERGIC1 AKAP9 MRPL49 SLC12A2 FMO4 KYNU ATG16L1 DNM2 ARHGDIA CHN1 EN2 KHSRP PHTF2 CNOT1 SKA2 RPS29 SERPINB8 ITGB5 GNB2 IWS1 ZNF304 FBXL15 MMP15 IFT20 KRT10 SAP30 STEAP2 EPHA4 TSPYL4 SERPINE1 RPL30 KIF22 PHLDA2 FKBP1A VHL CNNM4 IFNGR1 MYH9 MGAT5B TMBIM6 SEM1 MGST1 ISY1 CTTNBP2 EMP3 ZNF507 RNASEH2B KLHL21 NCLN NOXA1 SLC31A1 TSPAN19 ZNF121 S1PR5 UBE4A SLPI STK17A SCAMP3 RASSF7 CRLS1 SGK1 PLSCR4 EGFL7 ZNF217 COMT STK25 UACA DNAJB4 TRMU SERPINB6 SLC35G1 H1-0 CFAP57 DDX5 TTLL3 RPL37A PHTF1 CXCL8 ABCB1 SLC43A1 SMIM29 CD58 RASSF3 FOXRED1 ALKBH3 IRF7 RUNX1 NNT CLPTM1 SHB REXO5 MAP7D1 WIPF1 MGME1 DYNLRB1 MST1 CDR2 TMEM179 ZNF775 PTRH2 ABHD6 PGGHG CHPF TWIST2 PARN PICALM SLC26A6 ELAC2 ARPC2 SSBP3 LMNA DEXI LONRF1 KCTD6 CPLANE1 CAPZA2 AP1S1 LHX8 MEIS3 PHLDB2 SPSB2 ABCC1 TPX2 VDAC2 HMCN1 MIMS1 NRBP2 UBXN4 TMEM115 SLC39A6 SETBP1 OSMR MTBP NADK CERKL ATPAF1 ATP1A1 JUN MEX3D KIF2C SLC36A4 CLHC1 GPC1 HMG20B RAB3IL1 UBQLN4 CDAN1 NDUFS3 LMAN2 KIF11 SPATA31H1 PIGM ANKRD9 CCNT2 ZNHIT1 RPN2 RPL37 RAB1B B3GALT6 MCM8 C4A TMEM43 ZNF154 GTPBP6 C1orf122 YJU2B ADCY6 TBC1D25 PTGFR SPIN1 ZNF697 TRIM16 SELENOS COQ6 DPCD CST3 HABP4 SERF2 AHCTF1 TMEM150A RRBP1 GNA12 PPA1 P3H3 ERMAP AASS MILR1 OLFML2B TIPARP DIDO1 GIPC1 RPL13 PPP2R2B SDC4 HMOX2 GLO1 EDC4 VPS37B ITGBL1 CDK7 TRIM8 BTN2A2 KANSL1 SIAE ECE1 HES7 FURIN MT-CO3 PER2 TPM3 TMEM165 KANK1 CRTC2 STX1A DCAF8 BCAP31 TUG1 ALG10B METTL27 SNRPG MICALL1 B4GALT2 ESPL1 TP53INP2 FAT4 BICD1 EVA1C NAT9 RASSF5 HSPH1 PRDX4 TMSB10 PEAK1 ANKRD10 CSTF2 SAP30L ADAM22 MED13 TMEM63B PNKD VPS11 MYL12A MMS19 MYO1E LIN7C NRDE2 SARAF CAMK2D SIAH2 SF3B5 FANCD2 AHDC1 ITPRIP FILIP1L SIGMAR1 AMMECR1 ATM IZUMO1 ATF5 SPATA2L PTCH1 GPR37 PSEN2 CPLANE2 DPH1 KLC2 FOXF2 NCAPD2 DHRS11 ARHGAP11A ZHX3 MYDGF RNF122 TNFAIP8 MICAL2 HUWE1 TMEM231 IFNGR2 STRN4 CDC42SE1 SHCBP1 CENPF UNC119B SLC25A29 SLCO3A1 SNAPC2 LGALS1 NT5C2 GDI2 DNAJB6 CCDC88A GPAT4 PITX1 SEMA4C PRRC2B TXNDC11 LUZP1 GPT IFT122 TMT1B IER5L SAV1 SPOCK1 NFE2L2 NDUFS2 CIRBP CAPN10 HADHA RNF169 PLA2G4A SH3GLB2 BTBD6 PLOD1 PGP LPAR5 LONP1 ACAD10 MKI67 KDSR MPZL1 NRBF2 TACC1 FANCG STIP1 LAMA5 NRM HTR7 SHTN1 CFDP1 SLCO4A1 C1QTNF2 GOLGA8A ARID5A EGR1 RCN1 MTHFD2 RHNO1 SLC24A1 AP3B2 SETD6 COL1A2 SRI HSPG2 KIF24 GRPEL1 PEPD HJURP EFNB1 DYNC1LI2 RAC2 ASH1L ST3GAL4 TJP2 SMC4 GARIN2 KITLG PAK6 H6PD GNAS ANKRD40 COQ7 ADGRE5 EPAS1 NALCN JRK STX5 GUK1 SDF2 ROBO1 ALDH5A1 AUP1 SESTD1 NAIP FLNC VPS28 GAPDH ACSL1 TLE5 CTU1 SEC24C PRXL2B HIPK3 BDKRB2 DNMBP EVI2B PI4K2A GLUD1 MLF2 WDR7 STYXL1 ACADSB ZNF598 RASSF4 PLEKHG5 IKBIP WDR45B RMDN1 EPB41L4B FGF1 STK40 SRXN1 NAT14 ENAH PPT2 PTPRU RSL24D1 TIMP3 ABHD2 RAB7B RASSF1 TEX52 SCAF8 MORF4L2 H1-2 IMPDH2 SLC66A1 GPRASP2 ZFX ATP13A2 PALLD COL6A1 NBPF26 TFB1M KLHL20 VCAN GLI1 ATF3 USP43 MTHFD1L SLC9A9 P2RY8 ZNF532 ZBED3 ACOT9 ADISSP STRAP RPTOR MBLAC1 GDAP1 ERMP1 RHOBTB3 FAM219A CHERP RNFT2 BCKDHB RPRD2 RHBDD2 HMGN4 HS6ST1 MAF1 FAN1 TNRC6A CSK NEK9 SLC7A1 UGP2 PSMC4 PIGO MTCH1 ERLIN2 SDF2L1 GYS1 FAM107B PPME1 CHPF2 TMEM121 NQO1 ITGAX TALDO1 EYA1 LDLRAD4 CDCA2 TRADD FNDC11 BRD8 MT-CO1 SLC16A3 SLC11A2 CLDND1 DGAT2 ACTR1A DLG2 OPA1 ZNF524 ERV3-1 ZNF384 KIF20B TKFC SENP8 EMSY TUBB4B COL8A1 MCCC1 NF1 FKBP2 SNRNP200 NFKBIA TPRA1 NDUFA2 PCBP4 ROPN1L TMEM143 PPP1R16A ASMTL WARS1 CD151 FIRRM UQCRQ ARPC4 AKAP11 ZNF608 NRGN CEP295 FRRS1 RNF126 UBR3 MIEN1 SLC2A1 NEIL2 ATP6V0B FAM167A FBXL12 RAB39B ZBTB11 COA8 FBF1 HYAL2 ALDH3A1 SSR2 ZNF528 ARRDC2 BAX CALCOCO2 POLR1B ABI3BP EID1 ZBTB7A EFNA3 GSTP1 SEMA6A DTX2 HGSNAT ZNF629 UBR5 G6PD PPP2R2C TMUB1 NBR1 NUS1 PHF13 ATP6V0D1 NR1H3 CFLAR SDC2 DAXX UCHL1 LTN1 LRRC43 TNIP1 CHST2 LIPA TSSK4 MPLKIP RHOG ZDHHC16 TGFB1I1 EDIL3 PEDS1 AMOTL1 COLGALT2 CTSH SCAF11 HACD3 NSD3 KRT15 PHF19 INPP5F ANKRD54 MT-CO2 KCTD15 SPAG5 LRATD2 CRISPLD1 NUP160 OAZ1 CHAC1 DZIP3 SYTL2 GUCY1A1 BRCA2 RNF130 ZNF445 ZNF322 PPP1R14B PPIF NUSAP1 HSF2BP SBDS SRBD1 NPDC1 IL4I1 CWF19L2 CYFIP2 WDR54 SOD1 TRIM11 TMEM214 CNTRL H2AZ2 VRK2 TTYH3 GPRC5B LTAP1 SEC61G IGFBP3 ITGA8 CSPG4 SRP72 PTAR1 ARSD RNF215 ADAM17 TBC1D22A SACK1F SPINDOC SEMA5A SELENOM HILPDA GDF15 NECAP2 EPOP PITX2 NTN3 MOAP1 GAA AFMID POU2F1 TATDN2 LRP4 BTD ZNF358 MICALL2 ABCC6 RCN3 SMC3 PSMA7 UCKL1 TTPAL SLC39A8 PPTC7 SHLD2 NR2C2 ZDHHC18 TSPO RNH1 TBX2 ATP6AP1 TSPAN17 PTPN12 ARHGAP19 TAF7 PPP1R15A TCAF2 PEX1 RNASEL MED1 RHOC RPL18 COLEC12 PELI2 CFAP410 RAI14 BBC3 KNTC1 PIAS1 HMG20A BRWD3 SINHCAF CSRP1 CDH16 SLC30A7 SELENOP ZNF85 KCTD13 USP36 MBNL2 MRPL48 HERC1 CD59 CPS1 SHMT2 MARK4 CARS1 MFSD2A TMEM87A TFRC UBAP2 MATN2 FAM89A DUSP6 CBR1 MID2 SPRYD3 E2F2 PTPRE DCUN1D5 PRR19 DEGS1 DNAAF10 ATP6V0A1 CAVIN3 MMGT1 SGK3 IRS2 FAM50A PLPP1 PLCB4
Column: ADVS-9-2104640-s002.xlsx-SIM_-_Nurr1-Unnamed_1
Caption: Supplemental Gene list 5  Click here for additional data file

Genes (866): CTNNAL1 ANXA1 NUP107 XPO1 SSRP1 FANCA RAP1B MPST SREBF2 LRATD2 SLC17A5 CRELD1 STRA6 EHBP1L1 GINS1 SFXN3 PHLDA1 MYO19 XAF1 API5 CTPS1 MSH6 TOP3A CENPK CDC42EP3 SPIN4 LRRK1 SLC2A6 ZNF367 DKK1 CASP1 SDSL DYNLL2 SLC38A12 MELK LRRFIP1 LIG1 CCN1 ZNF207 USP1 HNRNPH2 ODC1 TRAP1 SCD AMOTL2 NUP205 ZMAT3 VMP1 NVL ITPRID2 CMTR1 SERINC3 RAB40C AZIN1 FLNA GIN1 RNF213 NHERF1 SPOCD1 NCAPH PSG4 NUP153 ACACA NAV3 MCM7 KANTR SAMD4A CNKSR3 MTBP MAN2B2 CDCA7 RTL8B MAGT1 BRCA1 THOP1 ITGA10 TCF19 DNAJB2 RAB5B GALNT11 FBXO2 LSS CSDE1 E2F2 AP2A2 DBN1 AUNIP RECQL4 PAPSS2 SEC31A TMEM47 MCM8 ACO1 MALT1 ZYX SLF2 LAMB1 CEP97 NECAP2 GSTCD FDPS PAX3 CDC25A CCM2 MINDY1 TP73 SPPL3 PECAM1 HAT1 EIF4G1 BARD1 FZD1 TDRKH BAG3 FEN1 SUV39H1 STX17 ACAP3 RAD18 VRK2 CPNE2 PITPNA RPL22L1 USP43 ACSS2 HSPD1 ENDOV CLN6 RBL1 DOCK11 STX10 WDHD1 E2F1 CNOT1 ZNF124 ANAPC16 TLR3 EIF2AK2 ERRFI1 NDC1 BNIP2 SSH1 NUP188 GBP1 TMEM64 CRYZ MATCAP2 IL31RA ARPC2 RNF130 RAD54L CYB5R3 TCERG1 TCEAL8 HSP90AB1 YY1AP1 SOCS3 ECH1 GALNT1 SNRNP40 ARHGEF3 KDELR3 CHAF1A KLHL24 LRRC17 SNN POLE KCNMA1 MAST2 SFT2D2 SLC39A11 MRPS6 BBOF1 PSMD1 POLE3 TFAP2A COL27A1 MAGED1 ANXA11 PLCXD1 STC1 TKT RAB11B KDELR1 CPT1A RGL1 STRIP2 NASP CIB1 DYRK1B ATAD5 SNX33 NRIP1 GNA12 DSTN WBP2 ARL10 IPO5 ACE PCYOX1 CHAF1B MAP3K14 MCM2 DUT CETN2 MT1F RCN3 CENPN CRYBG1 EFNB1 MAMDC4 CAPN1 SSH3 DAG1 HDAC5 ACAT2 NT5DC2 CHST15 NARF ORC6 HACE1 MAGED2 GNB1 RFC4 MINDY2 KIF20B C1QBP POFUT2 UTP20 LIMA1 AHNAK CYP2S1 PGPEP1 CPSF7 CDKN1C FARSB WNT5B GLCE RNF11 CORO2A MGST3 KLF13 NFE2L3 LMNB1 DNMT1 ZWILCH TM7SF2 F3 PITPNC1 MAP2 PGD GEMIN5 KCNN4 RSAD2 GOLGA2 PAQR3 EBP OPLAH MLPH POLQ GPR176 JPH2 OSBPL3 CREBBP POLD1 SETDB2 RHOBTB2 CDH6 PLAC9 STARD10 HELZ2 PC AMPD2 NAA50 TPRG1L TBC1D17 ZRANB2 NUP43 MRPL57 SPATC1L CCNG2 HYAL3 SUPT16H RFTN1 PKNOX1 ZNF697 SLC22A4 STX2 FUS TNFRSF12A SERBP1 CDCA5 PLAC8 TMTC1 DEK TIMELESS IL15RA VAT1 RBBP8 RMI1 C2CD3 FOXL2NB BRCC3 ANAPC11 ITGB3BP NLRP1 CYBA CNN2 WDR36 HNRNPA3 GPRC5C EZH2 MAF PLPP3 EIF5 TBC1D25 KDM4B MPPED2 TRAPPC6A ZWINT PFAS ADAR OPN3 SLC12A9 NTAN1 AJUBA IFIH1 FANCI WDR13 TYRP1 RTL8C DRD2 BRD7 RGS3 TNPO1 NHSL3 CRIP2 TMEM120A SLIT2 POLR2B MCM6 SSTR2 STYX AFAP1 ISCU WDR62 UST GBP4 SPARC CDC45 NOG DNAAF3 DDAH1 WEE1 RIPK4 S100A4 E2F8 FAM171A2 RNF138 TNFSF10 ID2 FAM43A KLHDC4 CLCN6 TCTA HELLS SOS2 ACSL4 MPP1 CENPM RGS20 WDR37 PNPLA6 URB2 CHMP1B EWSR1 SEC23A PRAF2 TMTC3 WASF2 TBX3 SMAD7 TMEM123 ARL6IP5 ZNFX1 WBP11 ESYT1 NDFIP1 GNAI2 CCDC69 TNNT1 WTIP ZNHIT1 MOV10 CCNE2 RANBP3L RPRD1B DCP2 HPRT1 GLUL TEF DTL SANBR PDGFD EPHA2 TMEM130 ZFYVE21 STK40 TMEM38A CDC7 DCAF16 RFC3 EXO1 COPG1 DNM2 TGFB1I1 NUP88 ZC2HC1A SAMHD1 FASN LTK MLX AK2 CIP2A RHOA PDGFC NABP1 ANXA9 UBE2T RRAS FERRY3 PLEKHH3 UHRF1 SLC6A6 SRSF10 ANXA6 MTF2 NEXN OAS2 EPS15 NCK2 BMAL2 ARMC9 CCN2 NUDT16 DAD1 AKT3 GADD45A C1RL ANKRD26 SHISA2 RPS6KA2 P3H2 C4orf46 NUCLEOLIN RARB SECISBP2L XPNPEP3 CSE1L MAP1B STK25 DBF4B CERK EPHB4 CDK2AP1 STAT2 CASP8AP2 EXT2 TSC22D1 SERTAD4 SH3BP4 IL7R CCNJ CLN8 CLSPN TRIQK TRIM26 ARHGAP1 SARAF TTC17 CYTH2 BAMBI EIF3K TTF2 PABIR3 CDKN2D FAM111B TNS3 SUN1 AFAP1L2 CDC6 PRKAR1A PLEKHA4 RAB2A LRR1 JUP MARVELD1 ITPR2 UNG TUBA1A XKR5 RBM22 CRCP SAMD9L KCNE4 HCN2 CD24 MLH1 SOWAHC APOBEC3B PCCA MMS22L YPEL5 SKA3 KIF5A ASF1B CEP89 STIL PIM3 CCDC80 PFKFB2 AKR1A1 CENPU HSPA4 COPB1 MCAM CHORDC1 PLS3 TMEM184B SLC29A2 MMP14 MED13 RNF215 RRM2 FOSL2 ESPL1 MAT2A CAPNS1 S1PR1 PLK2 PCLAF KDELR2 RCC1 DNAAF9 INHBB KBTBD6 CRIM1 SLC25A43 MCM3 ACLY SHISA4 MEIS1 TCOF1 IFI16 G6PD HK1 SKA2 NDRG3 KRT80 TBC1D2 NR1D1 PRSS23 RETSAT RFWD3 FMNL2 SNTB2 CALM1 ZFAND5 OLFM1 PINK1 PITX1 RNPEPL1 OPN1SW EXOSC9 CHML TRANK1 MX1 NRBP2 FCGRT GABRE OCEL1 PLEKHA6 MTOR GINS3 ZCCHC24 KNTC1 MXD4 YIPF3 MX2 PXMP4 MLEC WDR47 BTBD19 VPS28 ANO8 CLCF1 SLC16A13 SFRP1 NOL11 AEN DONSON MRPS25 CMTM6 SF3B3 HNRNPU EXOC3L2 SURF4 ACBD3 URB1 YIF1A LYPD1 TMPO TRAF1 ARHGAP24 MVD PDCD1LG2 MYO1C TTI1 PARP9 TIMP2 TRIM22 ERAP1 PRMT2 RTL5 MICAL1 CDS2 SH2B3 TYMS PCYT2 CCNE1 NOP56 CDK12 SLC4A7 CHST7 NTN1 ZNF358 XPO4 SAP30L TMEM52B ATOSB P3H4 BRK1 OAS3 FDFT1 SIRT2 RETREG2 RNF187 COPA SDC1 FAM117A KAT14 TLR6 ITGBL1 TIGD2 KIF11 EIF2AK3 NRP1 FBXO5 CSRP1 CERCAM MCM5 TRA2B NFKBIA SPEN GOLM1 HNRNPD RANBP1 CALU SKI SEPTIN9 CLCN3 STX16 PLXNA3 AXL PARP14 OSBPL2 ENSA FUBP1 MAP3K3 CHTF18 C1R PNKD TK1 NSMF FADS2 CDT1 NDC80 MARK4 SLC25A1 LIFR MCL1 TRIB2 RAB22A RAB1B LOX RPL10 NUAK2 DBI IFI44 NDEL1 PCNA RGL2 TPT1 MET MCM10 CYB5B IER5 POLD3 DDX60 RMI2 KIF3C NEIL3 CYP27C1 CES2 HERC6 TNFAIP1 CCNT2 CHP1 NYAP2 CDK6 XRCC2 OSTC BIRC3 ZNF107 TEDC2 LIX1L MYOF TSPAN14 HEY1 BCL6 MR1 SEC22C FBXL2 SYNPO L1CAM ASAP1 ORAI2 TMX4 YWHAZ PDHB WDR76 MTHFD1 FAM117B CAPS ZBTB18 SLC12A7 ADGRB2 GMPS PLEKHB2 FIGNL1 ABCA3 MVK LRIG1 PEG10 CNP DNAJC9 ZGRF1 SRSF7 ZBED4 SEMA3A CYGB GPR161 MAPKAP1 COL1A2 ARSJ SLC5A3 ATL3 MGP NBN A4GALT AAMDC GINS4 CD63 BRIP1 DSN1 GINS2 SACS PNN MCRIP1 MCM4 ERG28 PLSCR1 COL16A1 MOV10L1 MYBL2 PHETA1 KHSRP SYTL2 DHCR7 ENC1 PRUNE2 CDCA7L FANCL C5orf34 SPTLC3 STAT1 CDKN1A C16orf54 NR1D2 MAPK3 IFI44L TIPIN NR2F1 CCNG1 CIC ITPKB SLC25A23 PLPPR2 LRP5 HS1BP3 FAM171A1 TMEM65 RBM24 RAB6A RPS3 RBBP6 COQ2 LIN54 TONSL GBA1 DIO2 GRAMD4 CDH15 CHD1 SC5D PCSK4 SNX5 MKNK2 SEC14L2 FAM114A1 MND1 ORC3 ATAD2 MMAB ZBTB46 ATR ARHGAP18 CMPK2 MEST RAD51AP1 GNG2 NUP155 DNA2 LEF1 ITGB8 VASH1 HDAC6 GDI1 NPTX1 HSP90AA1 HAUS8 FAM111A U2SURP EMP2 KCTD2 ILF2 NQO1 GNG11 ORC1 ACSL3 DBF4 AGAP1 TWIST1 THBS1 UTP4 RHOQ
Column: ADVS-9-2104640-s006.xlsx-SIM_KD_oppositely-Nurr1_modulation_mediates_neuroprotective_effects_of_statins
Caption: Supplemental Gene list 4  Click here for additional data file

Paper: PMC9218776 (part 2 of 3)
